Paper: PMC5397247
Source: Rummagene, which extracts columns of genes from supplementary tables. Genes are given as human symbols even where the study used another organism, and not in the table's order.

Column: ten.tec.2016.0329.nxml-Table-Day_6
Caption: In **Table 2**  Fold Change in Gene Expression for Three-Dimensional Mesenchymal Stem/Stromal Cell Spheroids Compared with Two-Dimensional Adherent Mesenchymal Stem/Stromal Cell Cultures Reported in Previous Studies12,13 and in the Current StudyGene nameSecreted moleculesIL8TSG-6IL1BBMP2CXCL1SPP1GDF15IL11LIFSMOC1IL1AIGFBP1IGFBP5C1SBMP6TRAILPTHLHNMBAPODPLTPIL24IL6STC1NAMPTTGFB2TGFB3WNT5AHGFCXCL12Cell surface receptorITGA2EDNRAGPR84BDKRB2CXCR4DPP4CD82PLA2R1PTGDRICAM1COLEC12C3AR1Extracellular matrix moleculesMMP13CHI3 L1TFPI2MMP3MMP1ADAMTS5GPC6LUMLAMA4Transcription factorsNR4A2ETV1MAFBSATB1
Genes (33): APOD, SPP1, ANKRD1, TGFB2, ECM2, IGFBP1, THBS1, INHBB, CYTL1, EFEMP1, LMCD1, CCN1, SLPI, BMP2, GJB2, TFPI2, ABTB3, NR4A2, SLC16A6, BMP6, ALPK2, FABP5, MOXD1, PMAIP1, MAFB, FLG, CLDN1, GALNT9, DEPTOR, LBP, CCN2, PTX3, CNIH3

Column: ten.tec.2016.0329.nxml-Table-Unnamed_4
Genes (36): TFPI2, CLDN1, GALNT9, ANKRD1, KRTAP1-5, CCN1, NDP, MFAP5, GJB2, PCSK1, IFIT3, PTX3, IL24, SPP1, LEP, ALPK2, FLG, SLC16A6, KRT34, TAGLN, CCN2, PRSS23, DKK1, SLPI, IL1RN, EGFL6, APOD, BMP6, IGFBP1, BMP2, NCCRP1, PMAIP1, CNIH3, IL36B, C2CD4B, ECM2

Column: ten.tec.2016.0329.nxml-Table-Unnamed_0
Genes (53): STC1, IL24, NMB, CXCL8, BDKRB2, LIF, MMP1, PLA2R1, EDNRA, CXCL1, IL1B, TGFB3, ITGA2, TNFAIP6, PTHLH, IL11, NR4A2, C3AR1, LUM, APOD, LAMA4, SMOC1, COLEC12, HGF, IL6, PTGDR, IGFBP5, BMP2, CXCL12, PLTP, WNT5A, CD82, NAMPT, DPP4, TFPI2, TNFSF10, C1S, CXCR4, SPP1, ADAMTS5, MMP3, TGFB2, BMP6, GDF15, IGFBP1, MAFB, IL1A, MMP13, GPR84, ICAM1, ETV1, SATB1, GPC6
